Gene lists read by software from the paper's tables and supplementary files (Rummagene). Names were converted to human gene symbols, whatever the organism studied; row order is not kept.

Genes (532): A3GALT2 AASDHPPT ABCB10 ABTB1 ACACA ACY3 ADAD2 ADAM12 ADAMTS15 AFAP1 AGPAT3 AHR AKIRIN1 AKNAD1 ALG10 AMY2A ANAPC16 ANGEL2 ANGPT2 ANKRD33 ANKS3 ANO3 AOAH AQP8 ARHGAP1 ARID3C ARSK ASCC1 ASIC4 ASRGL1 ATIC ATOH8 ATP6V0A2 ATXN7L1 B3GAT3 BAX BDH1 BNIP3 BPGM BPHL BPI BPTF C14orf119 C1S C2orf78 C9orf153 CA11 CABLES2 CAD CAPZA1 CARTPT CCDC14 CCDC178 CCDC88C CCNG2 CCNT1 CCSAP CD247 CD27 CD4 CD80 CDC40 CDH20 CDIN1 CDKN2A CDKN2C CDO1 CDS2 CEACAM19 CEACAM4 CEBPA CELF3 CES2 CFAP95 CHD4 CHD9 CHERP CHRNA1 CHST5 CHUK CIAO2A CIMAP1A CIMIP4 CKS2 CLDN4 CLDND1 CLP1 CLPS CMTM5 CNOT7 COG1 COG2 COG3 COG4 COL23A1 COL6A1 COMMD8 COQ2 COQ5 COQ8B COX7A1 CPVL CREBBP CREM CRLF1 CS CSF3R CST8 CSTF2 CT55 CTDP1 CTSS CTU1 CYP21A2 CYP51A1 DACT3 DARS1 DBNDD1 DCAF10 DCAF4L1 DDX23 DDX46 DEFB1 DEFB106A DENND4C DERL2 DGAT2 DHRS7C DIO3 DIPK2A DLST DMRT1 DNAJB12 DNAJB2 DNAJB6 DNAJB8 DNHD1 DOCK3 DOK5 DRC7 DVL1 DYSF E2F5 EEF2 EGF EIF4E2 ELP6 ENO2 ENOX1 EPAS1 EPB42 EPN1 EPRS1 ERCC3 ERCC5 ERP44 ETV6 ETV7 EXT1 EXT2 EXTL2 EXTL3 F13A1 FAAP24 FAHD2B FAM131B FAM241A FANCD2OS FAS FASTKD1 FBH1 FBN3 FBXL7 FBXW10 FBXW9 FCN3 FEN1 FERD3L FGD6 FGF23 FKBP1A FLACC1 FMR1 FOLR2 FOXE1 FOXN4 FOXP2 FXYD6 GAS2L2 GATA1 GBP1 GBP2 GCH1 GKAP1 GKN2 GLRX5 GNB2 GNB3 GNB4 GNMT GORASP1 GPX3 GPX5 GSG1 GSTM4 GTF2E2 GTF2H1 GTF3C1 GULP1 HBG1 HBS1L HCFC1 HDAC2 HDAC7 HDHD3 HEATR5B HESX1 HIBCH HMGN1 HNRNPH1 HNRNPH3 HNRNPR HOXB8 HOXC4 HPRT1 HPSE HSPA13 HTRA3 IBA57 ID3 IFT88 IGFN1 IKBIP IKZF5 IMPDH1 INS INTS4 INVS IQCJ IRF2BP2 ITGA4 ITGA5 ITGB7 ITLN1 ITM2A JAK3 JKAMP KATNBL1 KCNC2 KCNV2 KLC1 KLF3 KLRC1 KRAS KTI12 LARP4B LBX1 LDAH LDHAL6B LEFTY1 LEFTY2 LEP LFNG LIG4 LLGL1 LOC102724197 LRCH3 LRP11 LRRC8B LRRIQ1 LSM2 LTBR LY6K LYSMD2 MALT1 MAN2B1 MANBA MAP3K14 MAPK13 MATCAP1 MCM3 MCM6 MCUB MCUR1 MECOM MED10 MED11 MED12 MED14 MED17 MED19 MED21 MED22 MED27 MED28 MED31 MED4 MED6 MED7 MED9 MEIOB METRN METTL23 MGAT1 MGST2 MIB1 MITF MLH1 MMP27 MMP9 MOB4 MRPL57 MSANTD4 MSN MTREX MTX2 MVP MXD4 MYBBP1A MYC MYH11 NAPSA NDUFA10 NDUFS4 NDUFS6 NEGR1 NGFR NMNAT2 NOL3 NOTCH4 NPAS3 NPDC1 NPS NR2E3 NR2F6 NRCAM NT5C3B NUCB2 NUDT13 NUP153 NUP160 NUP214 NUP54 NUP62 NUP93 NUP98 ORMDL2 OSBPL6 OSMR OTOF PALM2AKAP2 PAX2 PCDHB3 PCDHGB5 PCGF1 PCOLCE2 PDCD2L PDE6B PELI2 PER3 PFKP PHACTR4 PHF12 PHF14 PHF2 PHF23 PHYHIPL PIGL PLXDC1 PMCH POLR2F POLR2L POM121 PPIL1 PPP1R14A PPP1R17 PRADC1 PREX2 PRPF38A PRR3 PRR30 PRSS36 PTMS PXMP4 RAB11A RAB13 RAB19 RAB6B RAB7A RABGAP1 RANBP2 RANGAP1 RAP1B RASGRF1 RBM10 RCC1 RCE1 RCN3 REEP1 RELA RFFL RGMA RGN RGS11 RGS9 RHBDL2 RHOA RHOB RIC8A RNASE1 RNF26 RNPS1 RPAP1 RRM2B RRP8 RUVBL1 SAMD13 SCARA3 SCARB1 SCFD1 SCN3B SCN7A SDK1 SDS SEC13 SEC14L1 SEC61B SEH1L SELE SEMA5A SEMA5B SESTD1 SFTPA2 SGMS1 SH2B1 SH2D1B SH3BP1 SH3GL3 SH3KBP1 SLC19A3 SLC22A14 SLC22A23 SLC22A4 SLC2A13 SLC35B4 SLC38A6 SLC49A4 SLX4 SMYD5 SNRNP70 SP1 SPACA9 SPARC SPATA4 SPG7 SPPL3 SRP19 SSBP2 SSR2 SSR3 ST13 STAG2 STK39 STMN3 STX5 STYX SUPT7L SV2B TAS2R60 TBC1D14 TBX18 TCERG1L TCHP TESPA1 TFIP11 THOC2 THOC6 THRAP3 THUMPD2 TIMM8A TMCO4 TMEFF1 TMEM100 TMEM117 TMEM141 TMEM161B TMSB4Y TNPO3 TOM1L2 TOR1B TP53BP2 TPT1 TRERF1 TRIM28 TRIM7 TSPAN13 TSPAN18 TTC31 TUBB1 TXNDC5 TYROBP U2SURP UBAP2 UBE2A ULBP2 UPF2 USP39 USP50 VPS37B VPS4B VPS52 VWC2 WBP2 WDR90 WNK3 WNT10A WWC2 XKR4 YDJC YIF1A YWHAQ ZC3H3 ZFP41 ZNF106 ZNF17 ZNF181 ZNF282 ZNF430 ZNF491 ZNF519 ZNF576 ZNF578
Column: NIHMS796462-supplement-Table_S1.xlsx-Silencer_Select_Validations-Entrez_Symbol
Caption: Sigma, and the SMARTpool RefSeq27 Reversion Human 5 (SMART-Rev, 4,506 pools, Dharmacon; Figure 1A; **Table S1**)

Genes (151): ADAM22 ADGRG3 ADGRG7 ADPRHL1 ALYREF AP3D1 APOA5 APOC1 ARFGEF1 ARHGDIB ARL9 ATAD3A ATIC BRI3 BRINP3 C1QL2 CARD11 CCL8 CCNJ CD4 CD52 CLCN1 CLN3 CNR1 COG2 CPAMD8 CPEB4 CRB3 CREB5 CRISP2 CRYBB1 CTDP1 CYP11A1 DCSTAMP DHX8 DNAJB2 DPF3 DPP6 DRD2 E2F5 EBPL ELOA2 EZH2 FAS FBXO38 FNTA FOXK2 FXYD7 GMFB GOLIM4 GPER1 GPR119 GPR12 GPR174 GPR179 GTF2A1 GTPBP8 HADHA HAMP HIC1 HIPK4 HMOX1 HNRNPF HPGD IL23R IL24 JAKMIP1 KCNN2 KERA KLRC3 KRT16 KRT3 LAMC1 LAX1 LGALS9 LIMS1 LSR MACROD2 MAL2 MAP3K14 MAS1L MBD2 MECR MED14 MPP7 MTUS2 NHERF4 NPHP1 NUP54 NUP85 OLA1 OR2S2 OR51D1 OVCH1 P4HA2 PKD1L2 PLCD1 PLEKHJ1 PLOD1 PLTP PNKD PRDM8 PRPF19 PTPA PYGM RAB33B RAC1 RELA RFC5 RGPD5 RNF168 ROCK2 RUVBL1 SALL1 SCLY SEMA3F SEMA4G SH3RF3 SLC13A3 SLC38A6 SNX18 SPAG6 SPAST SPATA16 SRI STK25 SYNJ2BP SYP SYT8 TAF10 TCEAL1 TG TLR1 TMTC1 TNPO3 TPSD1 TRIM55 TRRAP TUBD1 UBR5 UEVLD UNC93B1 UQCR10 VARS2 VAX1 VPS13B WHRN WRAP73 ZNF285 ZP1 ZXDA
Column: NIHMS796462-supplement-Table_S1.xlsx-SMART-Rev_Validations-Entrez_Symbol
Caption: Sigma, and the SMARTpool RefSeq27 Reversion Human 5 (SMART-Rev, 4,506 pools, Dharmacon; Figure 1A; **Table S1**)

Genes (460): A2M ABHD10 ACAA2 ACOT7 ACSL6 ADAM30 ADAMTSL3 ADPRHL1 AGXT AIFM3 AKAP17A ALDH9A1 ALDOC ALOX12B AMOT ANKRA2 ANKRD33 ANO10 ANO2 ANXA10 ANXA5 AP3B1 API5 APOC3 ARAP1 ARCN1 ARHGAP27 ARHGDIA ARIH2 ARSK ASB1 ASCC1 ASNS ASPA ASS1 ATP10B ATP6V0A2 ATP6V0C ATP8A2 B2M BASP1 BBS10 BHLHE41 BIRC3 BNIP3 BOLA3 BRWD3 BTRC C14orf119 C2orf66 C5 CA5A CAMK1 CAMKV CAPNS1 CARHSP1 CASP8 CC2D2A CCDC121 CCDC122 CCDC138 CCDC158 CCDC59 CCNYL1 CCZ1B CD163L1 CD4 CD79A CD99 CDC42EP2 CDY2A CEP170 CEP350 CES1 CES5A CFAP276 CFAP91 CHCHD3 CHORDC1 CHRNA1 CIAO2A CIMIP4 CKAP2 CKMT1A CLK2 CNN2 CNOT6L CNTNAP3 COG4 COMMD8 COPG1 COQ2 COQ9 CORO6 CORT CPEB4 CREBBP CRISP3 CS CST5 CSTF2T CT83 CTNNAL1 CTNND1 CTSZ CTXN3 CXCL1 CYP4F3 CYTH3 DAPK1 DDB2 DDX19B DDX4 DENND4C DEPTOR DGUOK DHRS4L2 DHRS7C DHX57 DIPK2A DNAJC8 DNPH1 DOP1B DPH5 DPPA4 DPT DSEL DTNA DTYMK DYNLT5 ECRG4 EFR3B ELAC1 ENDOD1 EPHB3 EPPIN ERI1 ETV1 EXT1 EYS FAABTP FAF1 FAM221B FAM222A FAT1 FBL FBXL16 FBXL19 FBXW4 FDPS FGA FNDC4 FRMD4A FSTL1 GLP2R GLRX5 GMCL1 GOLM1 GPBP1 GRHL3 GSDMA H2AC6 H4C4 HAVCR2 HCFC1 HECTD1 HEPH HHLA2 HIF3A HIKESHI HIVEP3 HNRNPH2 HNRNPR HOXB7 HPF1 HPS3 HRCT1 HSDL1 HSPA5 HSPD1 HTRA4 HVCN1 HYAL2 HYI ICAM3 ICMT IDE IFFO2 IFNAR2 IL2RG INPP5D INVS IPO7 IQCE IRF5 ISCA2 ISX ITM2C KCNMB1 KIF2A KLF13 KLK1 KMT2E KRABD5 KRT6C LAMB4 LARP6 LAT2 LBP LCOR LGI3 LHX6 LILRA1 LRRC41 LRRC43 LRRN4 LTBP4 LURAP1L LY86 LYPD4 MANEAL MARCHF7 MEAF6 MED14 MED17 MED21 MED25 MED27 MED28 MED29 MED30 MED31 MED6 MEF2C MLKL MOXD1 MRM3 MRPL20 MRPL28 MRPS11 MT2A MTA1 MTF1 MTUS1 MTX2 MTX3 MUC7 MXD1 MXRA7 MYO1F NAIP NEK4 NFIB NFKB2 NHSL1 NIPSNAP3A NMB NOL4 NOXO1 NRBP1 NRN1 NSD2 NT5C2 NTF4 NUDT6 NUP155 NUP35 NUP43 NUP98 NXPE2 NXT2 OGFOD2 OR10J1 OR1K1 OR1Q1 OR2AJ1 OR52H1 OR5AK2 OR6F1 OR8U8 ORAI2 OSBP OVGP1 P3H3 PAGE2B PARP9 PCCB PCDH11Y PCDHA3 PCDHB10 PCED1A PCGF6 PCOLCE2 PDCL2 PDGFRL PDHA2 PF4 PGAP4 PGBD4 PHKB PI15 PICALM PKM PLA2R1 PLCXD3 PLK2 PLLP PLXNA3 POLG POLR2I POLR3F POM121 PPP1R3B PPP2R5C PRG4 PRKAA2 PRNP PRORP PRPF4 PRPS1 PRTFDC1 PSMD5 PSMF1 PTPN1 PTS RAB33B RAD21 RAET1L RALA RANBP2 RBBP7 REN RFPL4A RFX7 RGPD3 RGPD4 RIMS2 RLIG1 RMND1 RNASEH1 RNF38 RTP1 S100A10 S100A13 S100A7 SAMD13 SAMM50 SAXO4 SCAF11 SEC13 SEC61B SEMA4D SERF2 SEZ6 SF3A2 SIRPD SKIC3 SLC12A3 SLC16A10 SLC25A12 SLC25A21 SLC25A32 SLC25A44 SLC2A14 SLC2A3 SLC35B2 SLC9B1 SLMAP SMN1 SNCA SNX14 SPAG6 SPAM1 SPATA13 SPP2 SRP14 STK38 STK39 STON2 STRIP1 STX5 SUPT20H SV2A SYT8 TANC1 TASL TBC1D22A TBC1D22B TBL1XR1 TCEAL5 TCFL5 TEDDM1 TEX264 TFIP11 TGFB2 THADA THAP5 THNSL1 THOC1 THOC2 THOC3 THRAP3 THUMPD1 TIMM9 TJP2 TM9SF3 TMEFF2 TMEM100 TMEM102 TMEM126A TMEM169 TMEM220 TMEM254 TMEM9B TMPO TPM1 TPTE2 TRAPPC11 TRIB2 TRIM23 TRPC4 TRUB1 TSC22D2 TUBB2A TXLNG TXNL4A UBAC1 UBASH3A UBXN7 USP16 VAPA VDR VIPR1 VN1R4 VPS13C VRK1 VSTM2A VTCN1 WAS WASHC3 WDR45 WNK1 WNT3 XXYLT1 YKT6 ZC3H12A ZC4H2 ZCCHC10 ZFAND4 ZNF226 ZNF324 ZNF33B ZNF410 ZNF519 ZNF550 ZNF558 ZNF576 ZNF710 ZNF77 ZUP1
Column: NIHMS796462-supplement-Table_S1.xlsx-esiRNA_Validations-Entrez_Symbol
Caption: Sigma, and the SMARTpool RefSeq27 Reversion Human 5 (SMART-Rev, 4,506 pools, Dharmacon; Figure 1A; **Table S1**)

Genes (335): AARS1 ABHD4 ACAT1 ACTR3 ACYP2 ADIPOR1 ADIPOR2 AK2 AKR1B1 ALB ALDH3A2 ANGPTL3 AP2A2 AP3B1 AP3S1 ARHGDIA ARL6 ARPC2 ARPC5L ATIC ATP5F1A ATP5F1B ATP5F1D ATP5MC1 ATP5MC2 ATP5MC3 ATP5PO ATP6V0A1 ATP6V0C ATP6V1B2 ATP6V1D ATP6V1G1 BCS1L BMI1 BRDT CALM1 CALM3 CALR CAMKK1 CAMKK2 CAP1 CAPZB CARS1 CASP6 CAT CCT2 CCT4 CD109 CD38 CDC14A CDIPT CDKL2 CDKN1A CDKN1B CHD1 CHUK CLTC CNOT4 CNOT9 COPZ1 COX10 CS CSE1L CTBS CX3CR1 CYC1 CYCS CYP4X1 DAAM1 DBI DDOST DDX1 DDX24 DDX27 DDX5 DGKB DHFR DNAJA1 DNAJB1 DNPEP DSTN ECM2 EDF1 EEF1B2 EEF2 EIF2B2 EIF2S1 EIF2S2 EIF4A1 EIF4G1 EIF5 EIF5A ENPP1 ENPP5 EP300 ESD ETNPPL FAM8A1 FBXO15 FBXW7 FGF19 FGF7 FMO4 FMO5 FRK GCA GDI1 GDI2 GLUD1 GLUL GNB1 GPR21 GSK3A GSK3B GSTA3 GSTO1 GTPBP3 H4C12 H4C13 H4C16 H4C2 H4C3 H4C4 H4C5 H4C6 H4C8 HACD1 HGS HINT1 HMGB1 HNRNPH1 HSD17B12 HSPA8 HUWE1 ICMT IDE IDH3B IRAK3 ITGA6 KAT2B KCNK1 KCTD18 KLHL6 KPNB1 KYAT1 LIPI LIPT1 LRFN5 LYPLA2 MAFG MAN1A2 MARS2 MAT2A MDH2 METAP1 MIA2 MITF MMP16 MRE11 MRPL3 MSH6 MTF1 MYEOV MYLIP MYO5C NAP1L1 NDUFAB1 NFS1 NIT1 NOAZFP NOP53 NPEPPS NR5A2 NSA2 NUDT12 NUTF2 PABPC4 PDCD6IP PDHA1 PDXK PFKM PGM1 PGRMC1 PICALM PLCG2 PLSCR4 POLR2G POLR2H PPP2R5D PRDX1 PRDX6 PRKAB1 PRKAG1 PRPF8 PRPS1 PSMA2 PSMA6 PSMB1 PSMB2 PSMB3 PSMB4 PSMB5 PSMB7 PSMC1 PSMD1 PSMD2 PSMD6 PTEN PTGER2 RAB11A RAB2B RAB5A RACK1 RAE1 RB1 RBBP4 RBBP7 RDX RER1 RLN2 RNF125 RNF44 RNPS1 ROCK1 RPA2 RPL10A RPL12 RPL13 RPL15 RPL18 RPL18A RPL19 RPL21 RPL22 RPL24 RPL27 RPL27A RPL3 RPL30 RPL31 RPL32 RPL34 RPL35 RPL36 RPL37 RPL39 RPL4 RPL8 RPL9 RPLP0 RPLP1 RPLP2 RPS10 RPS13 RPS14 RPS15 RPS15A RPS16 RPS20 RPS25 RPS27 RPS27A RPS29 RPS3 RPS3A RPS4X RPS6 RPS7 RPS9 SCML1 SDCBP SEC23B SEL1L SH3GLB1 SLC19A2 SLC19A3 SLC25A17 SLC25A20 SLC25A3 SLC36A2 SLC37A2 SNRPD2 SNTB1 SNX1 SNX13 SOCS5 SOD1 SOS2 SPATA4 SPCS3 SPTLC1 SPTLC2 SRP68 SRPK1 ST7L STK39 STRAP SUGT1 SUPT16H SUPT4H1 SUPT6H SYNJ1 TALDO1 TCEA1 TGFBR1 TIMM8B TIMM9 TKT TMED3 TNPO1 TNPO3 TP53 TPI1 TRDN TRHR TRMT112 TUFM UBE2E1 UBE2G1 UBE2N UGP2 UQCRB USP11 VAPA VCP VDAC1 VPS18 WARS1 WFDC11 XPO1 YTHDF3 ZFP1 ZNF214 ZNF253 ZNF571
Column: NIHMS796462-supplement-Table_S1.xlsx-SMARTpool_siRNA_sequences-Gene_Symbol; NIHMS796462-supplement-Table_S1.xlsx-Silencer_Select_siRNA_sequences-Gene_Symbol
Caption: Sigma, and the SMARTpool RefSeq27 Reversion Human 5 (SMART-Rev, 4,506 pools, Dharmacon; Figure 1A; **Table S1**)

Genes (10): ATIC COG2 COG3 COG4 RUVBL1 SCFD1 SEC13 STX5 SUPT16H THOC2
Column: NIHMS796462-supplement-Table_S1.xlsx-siRNAs_used_in_this_work-siRNAs_Used_in_this_Work; NIHMS796462-supplement-Table_S7.xlsx-HDFs_evaluated_in_this_work-Gene_Name
Caption: Sigma, and the SMARTpool RefSeq27 Reversion Human 5 (SMART-Rev, 4,506 pools, Dharmacon; Figure 1A; **Table S1**)

Genes (85): AHCTF1 AKAP17A ATIC ATP6V0C BBS10 BOLA3 CCNT1 CD4 CDK19 CETN3 COG1 COG2 COQ2 CORO6 COX7A2 CRB3 CRNKL1 CS CTDP1 CXCR4 DDX19B E4F1 EGLN3 ETV6 EXT1 HDAC2 HIBCH IFT20 ISY1 KDELR2 LARP4B LARS1 MED11 MED14 MED21 MED27 MED28 MED30 MED31 MED4 MED6 MED7 NCAPG NOA1 NT5C3B NUP153 NUP155 NUP160 NUP98 NUTF2 PAIP1 POLR2E POLR2H POLR2J POLR2L POLR3F PSMA7 RAB33B RANBP2 RAP1B RBBP7 RCE1 RELA RGP1 RPAP3 RUVBL1 SCARB1 SCFD1 SEC13 SEC61B SF3A2 SFR1 SMN1 SRSF2 STX5 TFIP11 THOC2 TNPO3 TOM1L2 TSC22D2 TXNL4A UMPS UQCR10 VPS9D1 WNK1
Column: NIHMS796462-supplement-Table_S6.xlsx-Included_RIGER5_Top_150-Unnamed_1
Caption: the RIGER5 analysis and gene expression filtering to generate a top 150 HDF list (**Table S6**)

Genes (54): ADPRHL1 ARID3C CCDC121 CCDC158 CCDC81 CDC40 CIMIP4 COPB2 DRC8 EIF4A3 ENKD1 ENPP3 HNRNPC HOMEZ HPGD IFFO2 IGFN1 INVS ITLN1 KRABD5 LCE1C LCE3C LYSMD2 NUP205 NXPE2 OR2A5 OR2AJ1 OR2AT4 PCDH11Y PHF2 POLR2C POLR2I PRR19 PSMD1 RBM44 RGMA RGPD3 RGPD4 RMP64 SAXO2 SDR39U1 SEC61G SPAG6 SPATA31G1 SPTSSA TBC1D28 TM9SF3 USP27X XAB2 XKR4 ZC3H12A ZNF24 ZNF576 ZSCAN9
Column: NIHMS796462-supplement-Table_S6.xlsx-Excluded_RIGER5_Top_150-Unnamed_1
Caption: the RIGER5 analysis and gene expression filtering to generate a top 150 HDF list (**Table S6**)

Genes (54): AAAS AHCTF1 MED1 MED10 MED11 MED14 MED15 MED16 MED17 MED18 MED19 MED20 MED21 MED22 MED23 MED24 MED25 MED26 MED27 MED28 MED29 MED30 MED31 MED4 MED6 MED7 MED8 MED9 NPC1 NUP107 NUP133 NUP153 NUP155 NUP160 NUP188 NUP205 NUP214 NUP35 NUP37 NUP42 NUP43 NUP50 NUP54 NUP58 NUP62 NUP85 NUP88 NUP93 NUP98 RAE1 RANBP2 SEC13 SEH1L TPR
Column: NIHMS796462-supplement-Table_S2.xlsx-HDF_screens_MED_NPC-MED
Caption: shared across the three high-confidence data sets (i.e., NPC; Figures 1B–1E; Tables S1 and **S2**)

Genes (26): MED1 MED10 MED11 MED14 MED15 MED16 MED17 MED18 MED19 MED20 MED21 MED22 MED23 MED24 MED25 MED26 MED27 MED28 MED29 MED30 MED31 MED4 MED6 MED7 MED8 MED9
Column: NIHMS796462-supplement-Table_S2.xlsx-HDF_False_Negatives-MED_24_genes_in_set
Caption: shared across the three high-confidence data sets (i.e., NPC; Figures 1B–1E; Tables S1 and **S2**)

Genes (27): AAAS AHCTF1 NUP107 NUP133 NUP153 NUP155 NUP160 NUP188 NUP205 NUP214 NUP35 NUP37 NUP42 NUP43 NUP50 NUP54 NUP58 NUP62 NUP85 NUP88 NUP93 NUP98 RAE1 RANBP2 SEC13 SEH1L TPR
Column: NIHMS796462-supplement-Table_S2.xlsx-HDF_False_Negatives-NPC_19_genes_in_set
Caption: shared across the three high-confidence data sets (i.e., NPC; Figures 1B–1E; Tables S1 and **S2**)

Genes (201): ABHD10 ADAM30 ADPRHL1 ANO2 ARAP1 ARSK ASCC1 ASPA ASS1 ATP10B B2M BASP1 BIRC3 BRWD3 CAMK1 CAMKV CARHSP1 CASP8 CCDC121 CCDC158 CCNYL1 CD163L1 CD4 CDC42EP2 CEP350 CFAP91 CHRNA1 CIMIP4 CKAP2 CLK2 COQ2 COQ9 CORT CREBBP CRISP3 CT83 CTNNAL1 CTNND1 CYP4F3 CYTH3 DAPK1 DDB2 DEPTOR DHRS4L2 DHX57 DIPK2A DPPA4 DSEL EFR3B ENDOD1 EPHB3 EPPIN EXT1 EYS FAF1 FAT1 FBXL16 FGA FNDC4 FRMD4A GOLM1 GRHL3 H2AC6 HAVCR2 HCFC1 HEPH HHLA2 HIKESHI HNRNPH2 HRCT1 HTRA4 HYAL2 ICAM3 IFFO2 IQCE IRF5 KIF2A LAMB4 LARP6 LILRA1 LRRN4 LTBP4 LURAP1L LY86 LYPD4 MANEAL MEAF6 MED14 MED17 MED21 MED27 MED28 MED29 MED30 MED31 MED6 MLKL MOXD1 MRM3 MRPS11 MTA1 MTUS1 NEK4 NHSL1 NIPSNAP3A NOXO1 NRN1 NT5C2 NUDT6 NUP155 NUP35 NUP43 NXT2 OGFOD2 OR1Q1 ORAI2 OSBP OVGP1 P3H3 PARP9 PCED1A PDHA2 PGAP4 PHKB PI15 PKM PLK2 POLG POLR2I PPP1R3B PRNP PRPS1 PRTFDC1 PSMD5 PTS RAB33B RAD21 RBBP7 RGPD3 RGPD4 RLIG1 RNASEH1 RNF38 S100A13 SAMD13 SAMM50 SCAF11 SEC13 SEMA4D SERF2 SEZ6 SIRPD SLC12A3 SLC16A10 SLC25A12 SLC2A14 SLC2A3 SLMAP SMN1 SNCA SNX14 SPAG6 SPP2 SRP14 STK39 STON2 STX5 TBC1D22A TBL1XR1 TEX264 TFIP11 THOC1 THOC2 THOC3 THRAP3 TJP2 TMEM254 TMPO TRIB2 TRPC4 TUBB2A TXLNG UBAC1 UBASH3A USP16 VDR VN1R4 VPS13C WAS WASHC3 WDR45 WNK1 WNT3 ZC4H2 ZCCHC10 ZFAND4 ZNF226 ZNF550 ZNF576 ZNF77 ZUP1
Column: NIHMS796462-supplement-Table_S2.xlsx-HDF_screen_exact_gene_overlap-esiRNA_221
Caption: shared across the three high-confidence data sets (i.e., NPC; Figures 1B–1E; Tables S1 and **S2**)

Genes (28): ADPRHL1 CAMK1 CD163L1 CD4 DIPK2A LYPD4 MED14 MED17 MED21 MED27 MED28 MED31 MED6 NIPSNAP3A NT5C2 NUP155 PARP9 POLR2I RAD21 SLC2A3 STK39 STX5 THOC2 TRPC4 UBASH3A VDR WNK1 ZNF576
Column: NIHMS796462-supplement-Table_S2.xlsx-HDF_screen_exact_gene_overlap-Common_28_12_7
Caption: shared across the three high-confidence data sets (i.e., NPC; Figures 1B–1E; Tables S1 and **S2**)

Genes (224): A3GALT2 AASDHPPT ABCB10 ADAD2 AGPAT3 AKIRIN1 ANGEL2 ANKS3 ANO3 AOAH ASRGL1 ATXN7L1 B3GAT3 BNIP3 BPGM BPHL C14orf119 CAD CARTPT CCNG2 CD4 CD80 CDH20 CEACAM4 CELF3 CES2 CFAP95 CHD4 CHERP CHUK CIAO2A CLDND1 CLPS COG2 COG3 COG4 COL6A1 COMMD8 CPVL CREM CS CSF3R CT55 CTDP1 CYP21A2 DARS1 DBNDD1 DDX23 DEFB1 DEFB106A DIPK2A DNAJB12 DNAJB2 DNAJB8 EGF ELP6 ERCC3 ERP44 ETV7 EXT2 EXTL2 EXTL3 F13A1 FAHD2B FAM241A FASTKD1 FBH1 FBN3 FBXW9 FEN1 FGD6 FGF23 FKBP1A FLACC1 FOXN4 FOXP2 FXYD6 GAS2L2 GBP2 GCH1 GKAP1 GNB4 GNMT GORASP1 GSTM4 GTF2E2 GTF2H1 GTF3C1 HDAC2 HDAC7 HIBCH HNRNPH1 HOXB8 INS INTS4 INVS IRF2BP2 ITGB7 ITLN1 ITM2A KATNBL1 KCNV2 KLF3 KRAS KTI12 LARP4B LBX1 LRRC8B LRRIQ1 LSM2 LY6K LYSMD2 MALT1 MAN2B1 MATCAP1 MCUB MED12 MED14 MED17 MED19 MED21 MED27 MED28 MED6 MED7 METTL23 MGAT1 MIB1 MITF MLH1 MMP9 MRPL57 MTX2 MVP MYBBP1A MYC MYH11 NEGR1 NMNAT2 NOTCH4 NPAS3 NR2F6 NRCAM NUP153 NUP160 NUP214 NUP54 NUP62 NUP93 NUP98 ORMDL2 OSMR PALM2AKAP2 PAX2 PCDHB3 PCDHGB5 PDE6B PHF14 PHYHIPL PLXDC1 PPIL1 PPP1R17 PRR3 PTMS PXMP4 RAB13 RAB7A RABGAP1 RANBP2 RAP1B RASGRF1 REEP1 RELA RFFL RGMA RHBDL2 RHOA RHOB RIC8A RNF26 RPAP1 RUVBL1 SCFD1 SCN7A SDK1 SDS SEC13 SEC61B SFTPA2 SGMS1 SLC22A14 SLC2A13 SLC49A4 SNRNP70 SP1 SPG7 STK39 STX5 SUPT7L SV2B TAS2R60 TBC1D14 TCERG1L THOC2 THOC6 THUMPD2 TMCO4 TMEM161B TMSB4Y TNPO3 TRERF1 TSPAN13 TTC31 UBE2A USP39 VWC2 WBP2 XKR4 YDJC YIF1A ZNF17 ZNF181 ZNF576 ZNF578
Column: NIHMS796462-supplement-Table_S2.xlsx-HDF_screen_exact_gene_overlap-Silencer_Select_267
Caption: shared across the three high-confidence data sets (i.e., NPC; Figures 1B–1E; Tables S1 and **S2**)

Genes (50): CAD CD4 CLDND1 COG2 COG3 COG4 CTDP1 DDX23 DIPK2A DNAJB2 EGF ERCC3 FBH1 FGD6 GTF2H1 HIBCH HNRNPH1 LRRIQ1 MED14 MED17 MED19 MED21 MED27 MED28 MED6 MED7 MGAT1 MMP9 NUP153 NUP160 NUP214 NUP54 NUP62 NUP98 RANBP2 RAP1B RELA RNF26 RUVBL1 SCFD1 SLC2A13 SPG7 STK39 STX5 THOC2 THOC6 TNPO3 USP39 XKR4 ZNF576
Column: NIHMS796462-supplement-Table_S2.xlsx-HDF_screen_exact_gene_overlap-Common_53_19_9
Caption: shared across the three high-confidence data sets (i.e., NPC; Figures 1B–1E; Tables S1 and **S2**)

Genes (261): A4GALT ADAM10 AGAP2 AGBL5 AGO3 AKT1 ALKBH8 ANKRD30A ANKRD6 ANKRD9 AP2M1 ARF1 ARHGAP32 ARHGEF12 ARHGEF19 ARPC1A ASXL2 ATG12 ATG16L2 ATG7 ATP6V0A1 BAHD1 BCL9 BRINP2 C4orf33 CACNG1 CAPN6 CAV2 CCDC134 CCNT1 CD4 CLDND1 CLN3 CLNS1A COG2 COG3 COG4 COP1 CRTC2 CRTC3 CSPP1 CTDP1 CXCR4 DCAF1 DDX10 DDX3X DDX53 DDX55 DEPDC5 DHX33 DIMT1 DMXL1 DNAJB1 DNAL1 DOK6 DPM1 DYSF EDNRA EFHC2 EGF EGFR EIF3H ELOA EPS8 ERCC3 ERI2 ERP27 ETF1 ETHE1 EXOSC3 EXOSC5 FAM76B FBH1 FBXO21 FBXW11 FGD6 FHL3 FLII FNTA GAPVD1 GCK GML GOLPH3 GOSR2 GRTP1 H3-3A HEATR1 HGS HIBCH HIP1R HNRNPF HTATSF1 HUWE1 IDH1 IGHMBP2 IKBKG INTS7 IQUB ITPKA JAK1 KAT2A KBTBD7 KCNIP3 KCNK9 KDM4D KDM7A KEL KIF3C KLHDC2 KLHL1 KMT5B KRABD5 LAPTM5 LARS1 LCP2 LEFTY1 LNX2 LPL LRIF1 LRRC8D LSM3 LY6D LYPD4 MAP4 MDN1 MED14 MED28 MED4 MED6 MED7 MGAT1 MID1IP1 MKRN2 MMADHC MND1 MOS MPHOSPH6 MR1 NCOR2 NCR3LG1 NDUFB7 NF2 NGLY1 NIPSNAP2 NIPSNAP3B NMT1 NR0B2 NUP107 NUP133 NUP153 NUP155 NUP160 NUP85 OTUD3 PANK1 PCDH11X PDIA6 PHF12 PHF3 PIGH PIGK PIGY PIP5K1C PKD1L2 PLEKHA3 PLOD3 PNRC1 POLR1H POLR3A POLR3F POU1F1 PPIB PPP2R2A PRDM14 PRDM7 PRKX PRR23E PSME2 PURA RAB1B RAB28 RAB2A RAB6A RAB6C RANBP1 RANBP2 RAP1B RAPGEF1 RELA RGP1 RGPD5 RIMS4 RNF170 RNF26 RPTN RRAGB RSL1D1 RTN2 RUSC2 SCFD1 SEC14L1 SEPTIN8 SESTD1 SFT2D1 SLC46A1 SMIM29 SOWAHA SP110 SPAST SPATA31G1 SPCS3 SPTAN1 SPTBN1 SSB ST3GAL5 STAC2 STARD3NL STT3A STX5 TAOK1 TFAP4 TFDP2 TFE3 THAP3 THOC2 TIAM2 TIMM8A TM9SF2 TMED2 TMEM132C TMEM163 TMEM181 TMTC1 TNPO3 TOMM70 TOR2A TRAPPC1 TRAPPC8 TRIM55 TRIM58 TRMT5 TUBAL3 UBQLN4 USP26 USP6 VPS53 WDTC1 WNK1 WNT1 XKR4 YTHDC2 ZBTB2 ZNF12 ZNF182 ZNF354A ZNF436 ZNF512B ZNF536 ZNF785 ZNF791 ZNF831
Column: NIHMS796462-supplement-Table_S2.xlsx-HDF_screen_exact_gene_overlap-SMARTpool_281
Caption: shared across the three high-confidence data sets (i.e., NPC; Figures 1B–1E; Tables S1 and **S2**)

Genes (53): AKT1 ANKRD30A CAV2 CCNT1 CD4 CLDND1 CLN3 COG2 COG3 COG4 CTDP1 CXCR4 DDX3X DMXL1 EGF ELOA ERCC3 FBH1 FGD6 FNTA HIBCH HNRNPF IDH1 JAK1 LYPD4 MAP4 MED14 MED28 MED4 MED6 MED7 MGAT1 MID1IP1 NIPSNAP3B NUP153 NUP155 NUP160 NUP85 PKD1L2 RAB28 RANBP2 RAP1B RELA RGPD5 RNF26 SCFD1 SPAST STX5 THOC2 TNPO3 TRIM55 WNK1 XKR4
Column: NIHMS796462-supplement-Table_S2.xlsx-HDF_screen_exact_gene_overlap-Common_54_19_2
Caption: shared across the three high-confidence data sets (i.e., NPC; Figures 1B–1E; Tables S1 and **S2**)

Genes (103): ADGRG7 ADPRHL1 ALYREF AP3D1 ARFGEF1 ATAD3A ATIC BRINP3 C1QL2 CCNJ CD4 CD52 CLCN1 CLN3 CNR1 COG2 CPAMD8 CPEB4 CRB3 CREB5 CRISP2 CRYBB1 CTDP1 CYP11A1 DHX8 DNAJB2 DPF3 DPP6 DRD2 EBPL ELOA2 EZH2 FNTA GMFB GOLIM4 GPER1 GPR12 GPR174 GTF2A1 HADHA HIC1 HMOX1 HNRNPF IL24 JAKMIP1 KCNN2 KERA KLRC3 KRT3 LAX1 LGALS9 LIMS1 LSR MACROD2 MAL2 MAP3K14 MAS1L MECR MED14 MPP7 NPHP1 NUP54 NUP85 OLA1 OVCH1 P4HA2 PKD1L2 PLCD1 PLOD1 PLTP PRPF19 PTPA PYGM RELA RGPD5 RNF168 RUVBL1 SALL1 SCLY SEMA3F SLC38A6 SNX18 SPAST SPATA16 SRI SYNJ2BP SYT8 TCEAL1 TG TLR1 TNPO3 TPSD1 TUBD1 UEVLD UNC93B1 UQCR10 VARS2 VAX1 WHRN WRAP73 ZNF285 ZP1 ZXDA
Column: NIHMS796462-supplement-Table_S2.xlsx-HDF_screen_exact_gene_overlap-SMART-Rev_136
Caption: shared across the three high-confidence data sets (i.e., NPC; Figures 1B–1E; Tables S1 and **S2**)

Genes (19): ADPRHL1 CD4 CLN3 COG2 CTDP1 DNAJB2 FNTA GTF2A1 HNRNPF MAP3K14 NUP54 NUP85 PKD1L2 RELA RGPD5 RUVBL1 SLC38A6 SPAST TNPO3
Column: NIHMS796462-supplement-Table_S2.xlsx-HDF_screen_exact_gene_overlap-Common_19_14_0
Caption: shared across the three high-confidence data sets (i.e., NPC; Figures 1B–1E; Tables S1 and **S2**)

Genes (339): AAK1 AASS ABO ABTB1 ACACB ACADSB ACKR5 ACP2 ADAMTS5 AFM AKT1 ALX1 ANAPC2 ANKFY1 ANKRD1 ANKRD30A ANXA5 APOB ARL9 ARRDC4 ASB12 ASXL3 ATOX1 ATP5F1B BACE2 BAG6 BAZ2B BCAS1 BCL2L12 BCLAF1 BCR BICD2 BMP2K BRCA1 BRDT CA2 CAMK1D CAMKK2 CAPN9 CAV2 CCN5 CCNT1 CCT2 CD163 CD4 CDC40 CDO1 CFHR5 CFLAR CHST1 CHST13 CHST14 CIB2 CIMAP1A CKLF CLDN6 CLEC2A CMKLR1 CPN2 CR2 CRIM1 CST9L CTSZ CXCR4 CYCS CYP3A4 CYP46A1 CYP4F11 DAP3 DAPK2 DCBLD1 DDO DDX3X DDX49 DDX50 DDX60L DEFB131A DHX58 DLST DNAJA2 DNAJB6 DPP4 DTX4 DVL1 DYNC1H1 EFCAB12 EIF4A2 ELOA ERN2 ETV3 EVI2A F2 FANCM FATE1 FEZF2 FZD4 GABARAP GABPB2 GALNT18 GH2 GORASP2 GPD2 GRIA2 GRIN2B GRINA GRK2 GTF2A1 GTF2F1 GTF2H1 GTF3C3 HES1 HGSNAT HLA-DOA HMCN2 HMX1 HNRNPU IFRD2 IL18R1 IL1A IL22RA1 ILDR1 ISG20L2 JAK1 KCNJ5 KHDRBS3 KIF17 KIF2B KLF2 KLK12 KLRC2 KRABD2 KRTCAP3 LAMTOR2 LAMTOR5 LPAR2 LRP11 LRRC14 LRRIQ1 LSM14B LYPLA1 MAGEA3 MAGEA6 MAP3K14 MAP3K7 MAP3K9 MARK1 MCM3AP MECOM MED11 MED17 MED19 MED20 MED26 MED27 MED28 MED31 MED4 MED6 MED7 MED8 MICB MIXL1 MLANA MMP13 MMP9 MOGAT1 MPO MRE11 MRPL23 MRPL24 MRPL44 MRS2 MS4A15 MUC5B MYLK2 NACC2 NBEAL2 NDUFA10 NDUFA6 NDUFS3 NDUFS6 NDUFS7 NEIL3 NEK9 NFKB1 NGEF NKTR NLGN3 NLRC3 NOL3 NR4A2 NRBP1 NT5C2 NUDT4 NUP155 OLFML2B ONECUT1 OPN4 OR52A1 OR6S1 OSBPL7 P2RX5 PANK3 PARVA PARVB PCDHA2 PCGF1 PCK1 PCSK6 PCTP PCYT2 PDE8A PDIA3 PDSS1 PELI1 PERP PGK2 PGRMC2 PHF1 PI4KA PKLR PKN2 PLA1A POLE POLR2H POLR2K POLR2L POTEB POU6F1 PRCC PRDM10 PRKAA1 PSMD4 PTH1R RAB28 RAB35 RAB8A RAD23A RALB RALBP1 RARB RB1CC1 RBM19 RELA RGPD8 RHOD RNASEL RND1 RNF26 RNF5 RPS6KA3 RSPH10B RTL5 S100A1 SARAF SBF2 SDC1 SEC61G SEMA5B SENP5 SERPINB6 SFRP1 SHCBP1 SHISA2 SLC10A1 SLC1A7 SLC24A1 SLC25A27 SLC27A6 SLC2A13 SLC2A3 SLC38A6 SLC4A7 SLC9A6 SLCO2A1 SMURF1 SPATA4 SRD5A2 SRMS SRPK3 SRSF2 SSR1 SSR3 SSU72 STIP1 SUCLG2 TATDN1 TBC1D10A TBL1X TBPL2 TCFL5 TECR TERF2 TGDS TGFB3 THAP11 THOC6 TLK2 TMC1 TMED1 TMEM131L TNFRSF4 TNFSF11 TNK1 TOM1 TPT1 TRIM42 TRMT6 TRPC4 TRPT1 TRPV6 TUBA8 TWF1 UAP1 UBALD2 UBE2E1 UBE2Z UBQLN2 UBR5 UPF3B UQCRC1 USP20 USP39 UTY VDR VPS4A WFDC9 WNK1 XPO1 YARS1 ZBED5 ZDHHC20 ZMPSTE24 ZNF516 ZNF552 ZNF688 ZNF747 ZSCAN16 ZSWIM4
Column: NIHMS796462-supplement-Table_S2.xlsx-HDF_screen_exact_gene_overlap-Rosetta_383
Caption: shared across the three high-confidence data sets (i.e., NPC; Figures 1B–1E; Tables S1 and **S2**)

Genes (40): AKT1 ANAPC2 ANKRD30A CAMK1D CAV2 CCNT1 CD163 CD4 CHST1 CXCR4 DDX3X ELOA GRK2 GTF2A1 GTF2H1 JAK1 LRRIQ1 MAP3K14 MED17 MED19 MED27 MED28 MED31 MED4 MED6 MED7 MMP9 MRE11 NT5C2 NUP155 RAB28 RELA SLC2A13 SLC2A3 SLC38A6 THOC6 TRPC4 USP39 VDR WNK1
Column: NIHMS796462-supplement-Table_S2.xlsx-HDF_screen_exact_gene_overlap-Common_41_10_7
Caption: shared across the three high-confidence data sets (i.e., NPC; Figures 1B–1E; Tables S1 and **S2**)

Genes (255): AEBP2 AFG3L2 AHCTF1 AKAP13 ALKBH3 AMDHD2 ANAPC2 AP1G2 AQR ARID1A ARID5A ATP6V0C ATXN2 BCL11A BMP1 BTG2 CAD CANT1 CCAR1 CD164 CDC42EP3 CDH22 CEP68 CGREF1 CHADL CHAF1A CHORDC1 CHRNA7 CHST1 CLIP3 CLOCK CLTA CNST COASY COL5A1 CRYAB CTDP1 CYBB DAZAP2 DCP2 DDX23 DHX15 DLGAP4 DMXL1 DNM2 DOCK10 DPYSL5 DRC11 DUSP12 DUSP16 ELOC ENC1 EP300 EPAS1 ERCC1 ERCC5 ERI3 ETS2 EXOSC10 FABP1 FBLIM1 FOXJ2 FPGS FXR1 GANAB GAREM1 GATAD2A GPT2 GRK2 GTF2H2 HDAC1 HID1 HMGB1 HMGCS1 HNRNPDL HNRNPH1 IDH1 IL36G INTS6 KARS1 KAT6A KCNJ11 KHDRBS1 KIF3A KPNB1 LCE3C LIMK2 LIN7C LMAN2 MAN1A1 MANBA MAP4 MAT2A MED14 MED15 MED19 MED6 MED7 MICAL3 MID1IP1 MPDZ MPP2 MRE11 MRPL10 MRPS12 MT1X MT2A MUS81 MYEF2 MYO1F MYOF MYRF NACA2 NCKAP1 NCOA6 NDFIP1 NECAB3 NEDD4 NEUROG3 NPHP3 NTN1 NUDT11 NUDT3 NUMBL NUP153 NUP214 NUP50 NUP62 NUP98 NXF1 NXNL2 OSBPL3 OSBPL6 OTUD1 PARP9 PDCD2L PER3 PFKL PFKM PGM1 PLK1 PLOD2 PMM1 POLR1E POLR2A POLR2C POLR2I POLR2J PPM1K PPP1R12C PPP1R14D PPP2R5E PRDM10 PRKCH PRPF38A PRPF6 PRPF8 PSEN2 PSMA1 PSMA2 PSMA3 PSMA5 PSMA7 PSMB6 PSMC3 PSMC4 PSMC5 PSMD12 PSMD6 PTDSS1 PTGES3 PTPRJ PTPRN2 PTPRU PYCR3 R3HDM1 RAD21 RANBP17 RANBP2 RBM10 RBM17 RBM25 RBM5 RBM7 RELA REPIN1 RMI1 RNF10 RNF216 RNH1 RNPS1 RPL10A RPL12 RPL18 RREB1 RTN3 SAMM50 SAP30BP SDF4 SF3A1 SF3B2 SFXN3 SLC35A2 SNRPA SNRPD3 SNW1 SPEN SPG7 SRRT SRSF6 ST3GAL3 STAB1 STXBP1 SUMO2 TAGLN2 TCF20 TIMM17B TLE5 TMEM132A TMEM63A TNPO3 TPPP TPTE TRIM29 TRIM44 TRIM55 TRIM56 TRIM66 TRIM7 TRIM8 TTC3 UBASH3A UBE2B UBE2C UBE2H UBE2L3 UMODL1 UMPS UQCRFS1 USE1 VWF WBP4 XAB2 XIAP YBX1 ZC3H7B ZCCHC17 ZGPAT ZNF148 ZNF254 ZNF292 ZNF480 ZNF587 ZNF594 ZYX
Column: NIHMS796462-supplement-Table_S2.xlsx-HDF_screen_exact_gene_overlap-Qiagen_295
Caption: shared across the three high-confidence data sets (i.e., NPC; Figures 1B–1E; Tables S1 and **S2**)

Genes (29): ANAPC2 CAD CHST1 CTDP1 DDX23 DMXL1 GRK2 HNRNPH1 IDH1 MAP4 MED14 MED19 MED6 MED7 MID1IP1 MRE11 NUP153 NUP214 NUP62 NUP98 PARP9 POLR2I RAD21 RANBP2 RELA SPG7 TNPO3 TRIM55 UBASH3A
Column: NIHMS796462-supplement-Table_S2.xlsx-HDF_screen_exact_gene_overlap-Common_30_10_2
Caption: shared across the three high-confidence data sets (i.e., NPC; Figures 1B–1E; Tables S1 and **S2**)

Genes (111): ADPRHL1 AKT1 ANAPC2 ANKRD30A CAD CAMK1D CAV2 CCNT1 CD4 CHST1 CLDND1 CLK2 CLN3 COG2 COG3 COG4 CTDP1 CXCR4 DDX23 DDX3X DIPK2A DMXL1 DNAJB2 DUSP16 EGF ELOA ERCC3 FBH1 FGD6 FNTA GRK2 GTF2A1 GTF2H1 HIBCH HMCN2 HNRNPF HNRNPH1 IDH1 JAK1 KCNJ11 LRRIQ1 LYPD4 MAP3K14 MAP4 MARK1 MED14 MED17 MED19 MED21 MED27 MED28 MED31 MED4 MED6 MED7 MGAT1 MID1IP1 MMP9 MRE11 MYLK2 NT5C2 NUP153 NUP155 NUP160 NUP214 NUP54 NUP62 NUP85 NUP98 PARP9 PFKL PIP5K1C PKD1L2 PKLR PKM PPP1R3B PRPS1 PTPRJ RAB28 RAD21 RANBP2 RAP1B RARB RELA RGPD5 RGPD8 RNASEL RNF26 RUVBL1 SCFD1 SCN7A SLC2A13 SLC2A3 SLC38A6 SPAST SPG7 STK39 STX5 TAOK1 THOC2 THOC6 TNPO3 TRIM55 TRPC4 UBASH3A USP39 VDR VN1R4 WNK1 XKR4 ZNF576
Column: NIHMS796462-supplement-Table_S2.xlsx-HDF_screen_exact_gene_overlap-114_common_hits_from_six_HDF_screens
Caption: shared across the three high-confidence data sets (i.e., NPC; Figures 1B–1E; Tables S1 and **S2**)

Genes (34): AKT1 ANAPC2 ANKRD30A CAV2 CCNT1 CD4 CHST1 CTDP1 CXCR4 DDX3X DMXL1 ELOA GRK2 HMCN2 IDH1 JAK1 MAP4 MED14 MED19 MED28 MED4 MED6 MED7 MID1IP1 MRE11 NUP153 RAB28 RANBP2 RELA RGPD8 RNF26 TNPO3 TRIM55 WNK1
Column: NIHMS796462-supplement-Table_S2.xlsx-HDF_screen_exact_gene_overlap-34_common_hits_from_three_original_HDF_screens; NIHMS796462-supplement-Table_S7.xlsx-34_common_HDFs-Gene_Name
Caption: shared across the three high-confidence data sets (i.e., NPC; Figures 1B–1E; Tables S1 and **S2**)

Genes (84): AHCTF1 AKAP17A ATIC ATP6V0C BBS10 BOLA3 BRD3 CCNT1 CD4 CDK19 CETN3 COG1 COG2 COQ2 CORO6 COX7A2 CRB3 CRNKL1 CS CTDP1 CXCR4 CYCS DDX19B DMPK E4F1 EGLN3 ETV6 EXT1 GSC HDAC2 HIBCH IFT20 ISY1 KDELR2 LARS1 MED11 MED14 MED21 MED22 MED27 MED28 MED30 MED31 MED4 MED6 MED7 NCAPG NUP153 NUP155 NUP160 NUP98 NUTF2 PAIP1 POLR2E POLR2H POLR2J POLR2L POLR3F PSMA7 RAB33B RANBP2 RAP1B RBBP7 RCE1 RELA RGP1 RPAP3 RUVBL1 SCARB1 SCFD1 SEC13 SEC61B SF3A2 SMN1 STX5 TFIP11 THOC2 TNPO3 TOM1L2 TSC22D2 TXNL4A UMPS VPS9D1 WNK1
Column: NIHMS796462-supplement-Table_S7.xlsx-RIGER_top_HDFs-Gene_Name
Caption: well as the common 34 HDFs and the HDFs that were further evaluated below (**Table S7**)

Paper: PMC4926641
